Source: Rummagene, which extracts columns of genes from supplementary tables. Genes are given as human symbols even where the study used another organism, and not in the table's order.

Genes (498): JAKMIP3 GHDC METTL2B GABRB2 OBSL1 ABHD17B C2orf80 EFTUD2 SLC9C1 SPEF2 MFSD1 EPS8 PAGE2B TMEM219 SOX11 SYNRG LAMA3 ERF ATG4B SLC51A TTC27 SLC2A9 MIA3 DARS2 DMTF1 MASP1 FCGBP CD40 PRDM9 PCDH19 KLHL30 SLC22A12 ABCA13 SBSN PPP3CA HMGB4 HTN1 FCRL3 PALM2AKAP2 OR6N1 SLC35F5 SEL1L3 NRG2 GOLGB1 TCERG1 MTIF2 PKD1L1 SPDYE1 SPTB CNGA2 CDK13 OR2T1 NELL1 FASN ULK4 TRIM17 ATR CDH1 TSLIG3C DDX25 ATP6V0A4 FOXP2 PRSS58 ELAVL3 OSBPL5 FRMPD4 TNFRSF10C CADPS HYDIN SACS RND3 MLH3 FLNA SEMA4F EPHX4 PLAA PCDHGB2 DHX37 SLC11A2 ZNF831 PPFIA2 OCSTAMP PWWP2B CLASRP TLX1 TG CRISP3 SLC4A3 NFIA METTL9 FAM133A IQCC SLC12A7 USP32 STOML3 KCTD1 FDXR MUC22 ST8SIA2 HS6ST1 KIF1A SPC25 HSPA4 OR52N5 COPS3 PPARGC1B VCF2 SNX8 COL4A1 DRGX PARD6G ITSN2 NELL2 TTN RNF19B PDE4DIP CCSER1 NAP1L3 RBM5 PCSK5 RB1 RIGI SLC17A6 MMP26 NCKAP1L TNFRSF21 TM9SF4 MED13L PNMA8B HCRT NMT2 ESX1 FEZF2 BRME1 MACF1 MYO18A DDX11 FMN2 NTRK1 AMPD1 LPO RAP1A DGKB HEATR1 MAP3K7 PNKD CSNK1G1 MEGF10 STAT4 COL16A1 SLC39A11 ADAM11 DHRS7 ASCL1 PSMF1 PRDM4 DMKN TTBK1 SLC17A7 LHX8 SCN3A CMAS SYK LRCH2 SEC24D DPEP2 PDE4A ANKRD34B SMPDL3B ZNF683 SYNE1 ZC3H11A CNPY3 TMCC3 OR8K3 FBRSL1 SUPT16H GRIK4 DPY19L2 GDNF UNC5C TCHH DPP7 SLC22A10 MESP1 OR5B12 PMP2 FZD10 SIGLEC9 ANAPC7 NPIPB11 TTC21B OSR2 FGGY ZFHX3 ASB4 SQLE HMGN5 IGBP1 SLX4 HSPG2 NCKAP5 KIF4B VSTM4 ROS1 NF1 DNAH14 PDGFRB FHAD1 ARAP3 ADGRG4 D2HGDH ZMAT5 ZSCAN5C KLF15 IRF3 RTN3 DRP2 PAPPA2 DIDO1 TRIM4 C4A MAGEB17 SLC26A5 TENM2 MYO5B PCDH17 IVL PISD CIC TMBIM4 NCAPD3 CNTN1 FAM47A CFAP92 SCN8A PRPF38B CPED1 LRP2 DENND4C SNX16 GRB14 UPRT NPL ARHGAP45 NECTIN1 FLT3LG ERC2 EP400 SLU7 ZNF292 ANXA13 SPTBN5 CHD1 EEA1 NCF1 MUC5B EOLA2 KCNK10 ADAMTS1 LRP4 MAN2A1 RSPO4 ATXN1 NAV2 SCN1A AHNAK HECTD4 SERPINA7 OR6C75 DNAAF6 FAM124A CDKL2 TEX10 SSR1 GIGYF2 PHEX MCF2L SLC16A12 ZMYM1 MED28 HOXD1 OR4K1 KIF6 PLCH1 ITCH ADAMTSL1 FBXW10 CATSPERT CORIN SLC28A3 RBM34 PIGQ KLHL13 NUP188 QRFPR CLSTN2 EEF2K VPS50 MROH2B REV1 SLC23A2 THSD4 ARID5B DISP3 FUZ ASPH ZC3H18 SPEG USP3 NCOA1 PDS5B FGF23 MAGEB3 CYB5D2 PCDHB4 PMS2 GRIK1 PCNT THADA NHSL1 TOPBP1 PGAM2 ARMCX4 CIROZ ANKRD36C HRCT1 PTPRD OR5H15 NUP58 ADH6 IL13RA2 DMXL2 RBM15 ZMYND8 ZNF732 C6orf89 PCDHGA3 BCKDHB OR5C1 RYR3 CFAP20DC RB1CC1 DSP SMC6 ANGPTL4 SLC6A3 FSCB FGFR1 SLK SYCP1 RPN1 CLCN5 ATP1A1 PHLPP1 CD248 OLFM4 NPHP1 OGDHL AMER3 PARP4 CUL9 PMEPA1 FXYD6 GAL3ST2 SORL1 ATG2A GREB1L CCDC175 UTRN TPTE ATF7IP2 FAM120AOS LRRC9 TUT4 MDGA2 MSI2 STK39 CGNL1 SLCO1B3 ZKSCAN2 PFKM AGBL2 GPRASP1 MMP23B MUC20 ATG5 LYST ERICH3 LTN1 WNK1 RNGTT C18orf63 KCNK2 RHOXF2B ATAD5 NR6A1 KRT78 OR2L13 OR2M2 HS3ST6 CSMD3 PHF21A ARHGAP30 CFAP65 UTS2 PRSS3 LMTK2 ITGB6 IL18R1 DIS3 LRTM3 CFHR2 RPS21 BCAP31 IFT43 MMADHC USH2A PRUNE2 NR1D2 PER2 POLR3GL HIRIP3 SEPTIN4 KCNK5 RBM27 KLRC3 ZCCHC12 BORCS5 PKHD1L1 WNK2 ARHGEF7 CTNNB1 CLUH PPP1R15B PICK1 GAB1 KSR2 ZDHHC24 KCNC3 CPAP CPXCR1 PLS3 PNMA8A COBLL1 USP47 KIAA1755 TSBP1 TRAPPC3L CEP120 NDUFA9 DDX19B OR10G4 CSH2 ZNF354A NECAP2 CCDC138 DOCK6 PTH2 FRRS1L TUBB8 DDHD1 KRTAP4-5 GAS7 COL6A5 SDSL PDPR GARIN5B NBL1 CRB2 PIEZO2 SLC30A9 LRIG1 TAPT1 ZNF630 ARHGEF6 ZNF28 NKX2-5 MFAP1 CFAP184 BRAF SGK2 TRAF3IP3 PPP1R10 BPHL ATG12 PROM1 AKAP8 ENPP4 RTKN2 NACA PCDHGA1 SLC26A3 RBM43 CNKSR2 TLR9 OR6J1 MORC4
Column: 41467_2020_16170_MOESM3_ESM.xlsx-SNP-Indel-Unnamed_7
Caption: on pre- and post-selection cells. Loss of function of Rb, a key inhibitor of G**1**  Supplementary Data 1

Genes (559): TNFRSF10C RBM15 IMPG1 DNAAF6 IL13RA2 SNX16 TRIM17 BRME1 VPS50 ARMCX4 SBSN PSMF1 USP32 UTS2 PIGQ GALC PMEPA1 CCDC138 GOLGB1 PFKM RPN1 TTC27 CLSTN2 CRISP3 MESP2 PISD TTC21B ERC2 NKX2-5 TSBP1 DRGX CIC CCSER1 OGDHL PDE4A SLC26A5 ABHD17B ADAMTS1 ATP6V0A4 MUC5B PHEX SKOR1 PNMA8A CNKSR2 ZDHHC24 NRG2 MAN2A1 SKIDA1 FAM120AOS RBM43 DSP CGNL1 DNAH14 DMD MEGF10 KCNK2 TUBB8 UNC5C NCOA1 NPL IFT43 FRAS1 DGKB HBG1 ARHGEF6 CPXCR1 TTN ZSCAN5C RHOXF2B SIGLEC9 CADPS IQCC ARAP3 C4A MACF1 SLC30A9 NMT2 TG AGBL2 ANXA13 ASB4 LAMA3 DPP7 FDXR ITCH AQP12B GABRB2 RPS21 GRIK1 SLC16A12 ATG5 PPP3CA RP1L1 PAPPA2 CEP120 LTBP4 SLC17A6 UBE4A BPHL GOLGA6L2 WNK2 ZNF28 COL6A5 DMTF1 IL18R1 TPTE ATF7IP2 MFSD1 CSMD1 MICOS10-NBL1 KLF15 SLC4A3 COL14A1 VSTM4 SLC35F5 SLC6A3 MFAP1 OCSTAMP DBT FXYD6 COL16A1 OR2L13 FAM47A LHX8 NELL1 RB1CC1 HCRT OR10G4 SYNE1 MTIF2 AMER3 DRP2 STAT4 NAV2 CMAS CPED1 MDGA2 ATR GRIK4 CFAP20DC ZNF232 ELAVL3 NECTIN1 SUMF2 SYCP1 CYB5D2 NR6A1 DISP3 CEP162 POLR1D PRDM9 SPC25 SEC24D ZMYM1 OR6J1 SORBS1 USH2A MUC20 GDNF ATP1A1 HSPG2 KCNN3 IVL FCRL3 PROM1 TMCC3 ZNF630 SYK PRSS3 GIGYF2 NCKAP5 TOPBP1 FBRSL1 PLAA MAP3K7 PALM2AKAP2 MROH2B OBSL1 PLCH1 HYDIN MYO6 CLASRP BCAP31 LFNG BRAF MIA3 GARIN5B FAM133A LRP2 RTKN2 ESX1 KIF4B TTBK1 KSR2 INO80E GPRASP1 KIF6 TAPT1 ERICH3 PDS5A CLUH TENM2 FASN STK39 TCERG1 C2orf80 MYT1 PLS3 ZFHX3 MASP1 SEPTIN4 DHX37 PDE4DIP TMEM219 SDSL GREB1L ROS1 ADAMTSL1 MAPK8IP2 THSD4 CHD1 PARD6G PNKD NCF1 EOLA2 NTRK1 GAS7 SLC51A UTRN FMN2 ERF LPO CFAP92 DIDO1 FOXP2 ANKRD34B TMC3 PCDHGA1 GAL3ST2 ASCL1 TM9SF4 LRTM3 PIEZO2 CFAP91 CFHR2 CTNNB1 BCKDHB PRDM4 CYTH2 TRIM4 SCN3A FGF23 DPEP2 SLC11A2 CUL9 CPAP SNX8 JAKMIP3 SLC26A3 CSMD3 OSBPL5 SLC5A11 RBM34 PKD1L1 MST1 SCN1A SGK2 OLFM4 UPRT PAGE2B NCKAP1L FZD10 PCDH19 CD248 MYO18A MAGEB3 MCF2L METTL9 TUT4 ULK4 EP400 EEF2K SLC22A10 DPY19L2 CACNA1A CNPY3 TEX10 PTPRD DDX19B RBM27 HMGN5 MUC16 ZKSCAN2 PICK1 PHLPP1 ASPH OR6N1 POLR3GL EPHX4 THADA MMP23B CFAP65 SPTB ADGRG4 ATXN1 TNFRSF21 FGGY DENND4C PCNT RB1 NFIA ZMYND8 AMPD1 FGFR1 SLC2A9 RSPO4 LAT SMPDL3B KCNK5 DSCAML1 SUPT16H KRTAP4-5 ATAD5 LTN1 ZNF831 GABRB3 SYNRG PHF21A RNF19B MYO5B MESP1 YLPM1 FUZ CNTN1 FLT3LG OR5H15 ARHGAP30 TRAPPC3L ATG9B KCNK10 PMS2 USP47 ZNF354A ST8SIA2 OR8K3 CLCN5 FLNA KLHL30 ARHGAP45 DARS2 NUP188 SLC22A12 ANGPTL4 ARHGEF7 LYST PLEKHA2 HS3ST6 IGBP1 KLRC3 CDK13 KCTD1 SOX11 TCF3 CNGA2 QRFPR CCDC175 CORIN OR52N5 FAM124A NBPF1 HOXD1 NELL2 AHNAK EFTUD2 TLX1 SLC9C1 STOML3 DDX11 LMTK2 MAP4K5 NHSL1 DDHD1 BORCS5 ADAM11 PDS5B SPTBN5 ATG4B PDGFRB ZNF732 SLCO1B3 DOCK6 ITSN2 SLC28A3 STAU2 ABCA13 WNK1 C6orf89 ZNF683 RBM5 ITGA2 PCDH17 SEMA4F OR4K1 EIF3B ZNF292 OR6C75 KIF1A RYR3 CIROZ PKHD1L1 TMBIM4 HSPA4 COPS3 EIF3J ATG2A TCHH FCGBP PRAG1 AR KLKB1 VCF2 EEA1 IRF3 SLK NR1D2 FBXW10 DMXL2 KCNC3 ARID5B HEATR1 RTN3 RNGTT USP42 FRRS1L EPS8 ATG12 PPARGC1B MAP3K21 XIRP2 SEL1L3 OR2T1 LRIG1 CATSPERT CRB2 SORL1 D2HGDH SLX4 OSR2 C18orf63 RND3 NACA PPP1R15B PPP1R10 DMKN PTH2 NPHP1 FNDC5 CD40 PPFIA2 NDUFA9 PNMA8B PER2 MUC22 SLC23A2 SLC17A7 SLC12A7 SPDYE1 NAP1L3 SERPINA7 ENPP4 SRPK1 CDKL2 OR51G1 USP3 SMC6 HRCT1 SPEG MEI1 MAGEB17 PCDHB4 PCDHGA5 HNF1A METTL2B ANAPC7 HECTD4 FAM184B GRB14 GAB1 PWWP2B OR5B12 NUP58 OR2M2 FRMPD4 SLU7 PRSS58 PARP4 SQLE OR5C1 KRT78 SPEF2 DIS3 SCN8A COL4A1 HTN1 AKAP8 SACS TMEM213 FSCB TRAF3IP3 MED13L NF1 HMGB4 MLH3 COBLL1 KLHL13 HS6ST1 NCAPD3 PRUNE2 DHRS7 PDPR PCSK5 TLR9 CSNK1G1 FHAD1 DST MSI2 ADORA3 ITGB6 PRPF38B NPIPB11 SEC16A RIGI MORC4 PCDHGB2 CDH1 LRRC9 KIAA1755 FEZF2 LRP4 MMADHC ANKRD36C ZC3H11A ZMAT5 CFAP184 OSGEPL1 ZC3H18 SLC39A11 PGAM2 REV1 LRCH2 TSLIG3C DDX25 SSR1 ADH6 CSH2 NECAP2 PMP2 ZCCHC12 GHDC
Column: 41467_2020_16170_MOESM3_ESM.xlsx-SNP-Indel-Unnamed_12
Caption: on pre- and post-selection cells. Loss of function of Rb, a key inhibitor of G**1**  Supplementary Data 1

Genes (37): TBCA BTF3 CAMLG RPL39 NR4A1 DUSP1 SPANXD EIF4A1 ASS1 TIMP1 NDUFA1 KRT8 AHCY NHP2 CCN2 COX7B CCN1 NPM1 UBXN1 MT-ND5 RPL26 RPS14 IL18 JUNB NNMT PFDN4 PAGE5 FAU KRT7 ATP5F1E HIGD2A HBE1 SLC25A5 SLC25A6 RACK1 IL6 COX7C
Column: 41467_2020_16170_MOESM5_ESM.xlsx-cluster_1-Table_S3_Related_to_Figure_6
Caption: and regulation of the microenvironment, including extracellular matrix and cytokine genes (e.g., COL1A1, FN1, TIMP**3**)  Supplementary Data 3

Genes (109): ARF1 KPNB1 NUCLEOLIN DEK HMOX1 NT5C3B EIF4EBP1 CCND3 MALSU1 YWHAZ ARPC5L SLC20A1 NAP1L4 COA6 NPTX2 RWDD1 MXD4 STARD7 TXNRD1 BRI3 SRM RPS20 DDIT4 COA1 ZC3H15 HSP90AB1 CAVIN2 MRPL12 COPS9 PLEC YWHAG MT2A ITGAE C6orf62 PCBP1 ATP5MC3 CYCS HRAS LRRC59 MTDH SLC6A8 UBE2S GLO1 UBXN4 POP7 MCFD2 JTB TUBB RPS12 ARPC1A CBX3 MAF1 ISCA1 DDX18 RRM2 ODC1 SLC7A11 PSMG3 RPS19BP1 ACP1 CLPTM1L KDELR2 MT-ND1 ZNF511 FTL TMEM14B IMPDH1 MRPL18 HPCAL1 ANKRD39 PRELID1 RHEB DTYMK ATP6V0B EIF4G2 ARPC2 CD151 EIF4H GPX1 SHC1 LTAP1 BNIP3 RAMP1 DDX21 SNX3 EIF5B BOLA3 HSPD1 HSPE1 NENF NAA10 CCT6A MRPL41 MKI67 PDAP1 YWHAQ PCBD1 GCLM IRAK1 HSP90AA1 COPS8 MT1X ITGB1BP1 HMGA1 YKT6 EIF3B PHLDA2 GUK1 ARL5A
Column: 41467_2020_16170_MOESM5_ESM.xlsx-cluster_2-gene
Caption: and regulation of the microenvironment, including extracellular matrix and cytokine genes (e.g., COL1A1, FN1, TIMP**3**)  Supplementary Data 3

Genes (72): CCND1 TPI1 PLAT CALM2 CFL1 PKIB HSP90AA1 ATP2B1 CAVIN3 HPCAL1 SRSF9 PRDX1 VCAN AP2M1 HMGB2 YWHAZ MORF4L2 NQO1 MTDH HLA-A CKS2 IGFBP4 PDIA6 ZNF706 COTL1 NME3 SLC7A5 CKS1B PHLDA1 ASPH TIMP1 PGK1 ARPC1B CD63 TMED2 MLEC MMP1 PCDH7 SH3BGRL3 MYL6 GSTP1 SMC4 RCN2 NUCKS1 CDC20 CD59 ANXA1 EIF5A HSP90B1 AKR1B1 CD9 GNG11 KPNA2 ARL6IP1 PEBP1 AURKA AOPEP PKM CDK4 C12orf75 TUBB4B TPX2 PRSS3 CALR RAC1 LARP6 PTGES3 LDHA ADGRF5 KIF5B ANAPC5 DYNLL1
Column: 41467_2020_16170_MOESM5_ESM.xlsx-cluster_3-gene
Caption: and regulation of the microenvironment, including extracellular matrix and cytokine genes (e.g., COL1A1, FN1, TIMP**3**)  Supplementary Data 3

Genes (75): C12orf57 H2AJ ESD RAB13 CCNI RBM3 EEF1A1 PTMS EEF1B2 RPS2 POLR1D HTRA3 STAC2 EIF3L VIM EREG LCP1 RPSA RPL21 N4BP2L2 HNRNPA1 RPS3A DNAJC15 IGFBP6 CDH13 TKT HTRA1 ALDOA RPL14 RHOA DUSP6 RPL29 TSC22D1 TUBA1B IMPDH2 RPL13 TPT1 HCFC1R1 S100A13 GAPDH LGALS1 EGR1 TUBA1C SLC25A5 GAMT HMGN2 IFI27 NREP GTF3A CARD16 TFDP1 TUBA1A RPL32 SYT12 RPSA2 FN1 H1-0 RPL6 SOX4 BST2 SPARC RPL11 S100A4 IRX2 TGFBI RPS8 RPS24 RPL15 RPL9 COL1A1 RPS15A TIMP3 RPL3 RPL5 CXCL8
Column: 41467_2020_16170_MOESM5_ESM.xlsx-cluster_4-gene
Caption: and regulation of the microenvironment, including extracellular matrix and cytokine genes (e.g., COL1A1, FN1, TIMP**3**)  Supplementary Data 3

Paper: PMC7214447
